Paper: PMC4492909
Source: Rummagene, which extracts columns of genes from supplementary tables. Genes are given as human symbols even where the study used another organism, and not in the table's order.

Column: v1.xml-Table_1-HDAC_Class
Genes (13): SIRT5, SIRT6, HDAC8, SIRT7, HDAC9, HDAC3, SIRT3, HDAC2, HDAC10, SIRT2, SIRT4, HDAC7, HDAC5
